Paper: PMC7676758
Source: Rummagene, which extracts columns of genes from supplementary tables. Genes are given as human symbols even where the study used another organism, and not in the table's order.

Column: nihms-1625187.nxml--HMBS
Caption: enzyme derivatives that are impaired in certain IEMs of the liver, are presented in **Table 1**  List of known inborn errors of metabolism with key features of each diseaseSERPINA1Type specificCPS1CPT2ASS1SLC25A13/CTLN2PMM2UROSUGT1A1LDLR (most common)GALTGBA2GBE1G6PCF9CPOXFAHPEX1/PEX genesIVDHADHABCKDHA/BCKDHBACADMMUTDNA Polymerase Gamma; RRM2B, SLC25A4, TWNK, TYMPNPC1, NPC2OTCPAHP450 RURODAGXTPCC (α, β)TALDO1PPOXACADVLATP7B
Genes (26): PPOX OTC MMUT CPOX PMM2 G6PC1 UROD AGXT CPT2 HADHA GBE1 UGT1A1 ATP7B GBA2 ASS1 GALT IVD FAH F9 ACADM ACADVL TALDO1 UROS CPS1 PAH SERPINA1
